Gene lists read by software from the paper's tables and supplementary files (Rummagene). Names were converted to human gene symbols, whatever the organism studied; row order is not kept.

Genes (15): ANK1, CNTN5, COL5A1, EML6, FYB1, LIPA, MACROD2, NRG3, PCP4, PRICKLE2, PTPRN2, SGCZ, TMEM270, VAT1L, XRCC4
Column: mmc1.pdf-3-Nearest_gene

Paper: PMC11384074
